Paper: PMC6930794
Source: Rummagene, which extracts columns of genes from supplementary tables. Genes are given as human symbols even where the study used another organism, and not in the table's order.

Column: Data_Sheet_1.docx-0-Gene
Caption: As shown in **Figure S1**  Click here for additional data file
Genes (13): ACAN ADAMTS5 BGLAP GAPDH IL6 MMP1 MMP13 MMP2 MMP3 MMP9 RPL13A RUNX2 SOX9
